Gene lists read by software from the paper's tables and supplementary files (Rummagene). Names were converted to human gene symbols, whatever the organism studied; row order is not kept.

Genes (36): KRT1 KRT10 KRT14 KRT15 KRT16 KRT17 KRT18 KRT19 KRT20 KRT23 KRT24 KRT25 KRT26 KRT27 KRT31 KRT36 KRT39 KRT4 KRT40 KRT5 KRT71 KRT72 KRT73 KRT74 KRT75 KRT77 KRT78 KRT79 KRT80 KRT81 KRT82 KRT83 KRT84 KRT85 KRT9 TIMP3
Column: 12983_2017_225_MOESM1_ESM.xls-alpaca-name
Caption: We first identified α-keratin gene repertoires in the cow (Bos taurus) (coverage 7×,Btau_4.6.**1**)  The excel file shows the genomic coordinates of the α-keratin gene repertoires in 16 mammalian species. (XLS 98 kb)

Genes (46): KRT1 KRT10 KRT14 KRT15 KRT16 KRT17 KRT18 KRT19 KRT20 KRT23 KRT24 KRT25 KRT26 KRT27 KRT3 KRT31 KRT32 KRT33A KRT33B KRT34 KRT36 KRT37 KRT39 KRT4 KRT40 KRT5 KRT6A KRT7 KRT71 KRT72 KRT73 KRT74 KRT75 KRT76 KRT77 KRT78 KRT79 KRT80 KRT81 KRT82 KRT83 KRT84 KRT85 KRT86 KRT9 TIMP3
Column: 12983_2017_225_MOESM1_ESM.xls-cow-name

Genes (45): KRT1 KRT10 KRT14 KRT15 KRT16 KRT17 KRT18 KRT19 KRT20 KRT23 KRT24 KRT25 KRT26 KRT27 KRT3 KRT31 KRT32 KRT33A KRT33B KRT34 KRT36 KRT37 KRT38 KRT39 KRT4 KRT40 KRT5 KRT6A KRT7 KRT71 KRT72 KRT73 KRT74 KRT75 KRT77 KRT78 KRT79 KRT80 KRT82 KRT83 KRT84 KRT85 KRT86 KRT9 TIMP3
Column: 12983_2017_225_MOESM1_ESM.xls-sheep-name

Genes (44): KRT1 KRT10 KRT14 KRT15 KRT16 KRT17 KRT18 KRT19 KRT20 KRT23 KRT24 KRT25 KRT26 KRT27 KRT3 KRT31 KRT33A KRT33B KRT34 KRT36 KRT37 KRT38 KRT39 KRT4 KRT40 KRT5 KRT6A KRT6B KRT7 KRT71 KRT72 KRT73 KRT74 KRT75 KRT77 KRT78 KRT79 KRT80 KRT81 KRT83 KRT84 KRT85 KRT9 TIMP3
Column: 12983_2017_225_MOESM1_ESM.xls-African_savanna_elephant-name

Genes (42): KRT1 KRT14 KRT15 KRT16 KRT17 KRT18 KRT19 KRT20 KRT23 KRT24 KRT25 KRT26 KRT27 KRT31 KRT32 KRT33A KRT33B KRT34 KRT36 KRT37 KRT38 KRT39 KRT4 KRT40 KRT5 KRT6A KRT7 KRT71 KRT73 KRT74 KRT75 KRT76 KRT77 KRT78 KRT79 KRT80 KRT81 KRT82 KRT84 KRT85 KRT9 TIMP3
Column: 12983_2017_225_MOESM1_ESM.xls-giant_panda-name

Genes (39): KRT1 KRT14 KRT15 KRT16 KRT17 KRT18 KRT19 KRT20 KRT23 KRT24 KRT25 KRT26 KRT31 KRT32 KRT36 KRT37 KRT38 KRT39 KRT4 KRT40 KRT5 KRT7 KRT71 KRT72 KRT73 KRT74 KRT75 KRT76 KRT77 KRT78 KRT79 KRT80 KRT81 KRT82 KRT83 KRT84 KRT85 KRT9 TIMP3
Column: 12983_2017_225_MOESM1_ESM.xls-Weddell_seal-name

Genes (40): KRT14 KRT15 KRT16 KRT17 KRT18 KRT19 KRT20 KRT23 KRT24 KRT25 KRT26 KRT27 KRT3 KRT31 KRT32 KRT33A KRT33B KRT34 KRT36 KRT37 KRT38 KRT4 KRT5 KRT6A KRT7 KRT71 KRT72 KRT73 KRT75 KRT77 KRT78 KRT79 KRT80 KRT81 KRT82 KRT83 KRT84 KRT85 KRT86 TIMP3
Column: 12983_2017_225_MOESM1_ESM.xls-Florida_manatee-name

Genes (45): KRT1 KRT10 KRT14 KRT15 KRT16 KRT17 KRT18 KRT19 KRT20 KRT23 KRT24 KRT25 KRT26 KRT27 KRT3 KRT31 KRT33A KRT33B KRT36 KRT37 KRT38 KRT39 KRT4 KRT40 KRT5 KRT6A KRT7 KRT71 KRT72 KRT73 KRT74 KRT75 KRT76 KRT77 KRT78 KRT79 KRT80 KRT81 KRT82 KRT83 KRT84 KRT85 KRT86 KRT9 TIMP3
Column: 12983_2017_225_MOESM1_ESM.xls-Pacific_walrus-name

Genes (27): KRT14 KRT15 KRT16 KRT17 KRT18 KRT19 KRT20 KRT23 KRT24 KRT3 KRT31 KRT32 KRT36 KRT4 KRT40 KRT5 KRT6A KRT7 KRT71 KRT72 KRT78 KRT80 KRT84 KRT85 KRT86 KRT9 TIMP3
Column: 12983_2017_225_MOESM1_ESM.xls-minke_whale-name

Genes (20): KRT14 KRT15 KRT17 KRT18 KRT19 KRT24 KRT31 KRT32 KRT36 KRT4 KRT5 KRT6A KRT7 KRT78 KRT80 KRT81 KRT84 KRT85 KRT86 TIMP3
Column: 12983_2017_225_MOESM1_ESM.xls-killer_whale-name

Genes (20): KRT14 KRT16 KRT17 KRT18 KRT24 KRT3 KRT31 KRT32 KRT36 KRT4 KRT5 KRT7 KRT74 KRT78 KRT80 KRT81 KRT84 KRT85 KRT86 TIMP3
Column: 12983_2017_225_MOESM1_ESM.xls-sperm_whale-name

Genes (21): KRT14 KRT15 KRT16 KRT17 KRT18 KRT19 KRT24 KRT31 KRT32 KRT36 KRT4 KRT5 KRT6A KRT7 KRT78 KRT80 KRT83 KRT84 KRT85 KRT86 TIMP3
Column: 12983_2017_225_MOESM1_ESM.xls-Yangtze_River_dolphin-name

Genes (45): KRT1 KRT10 KRT12 KRT13 KRT14 KRT15 KRT2 KRT20 KRT222 KRT23 KRT24 KRT25 KRT26 KRT27 KRT28 KRT3 KRT31 KRT32 KRT33A KRT33B KRT34 KRT35 KRT36 KRT37 KRT38 KRT39 KRT4 KRT40 KRT6A KRT6C KRT71 KRT72 KRT73 KRT74 KRT76 KRT77 KRT78 KRT79 KRT8 KRT81 KRT82 KRT83 KRT84 KRT85 KRT9
Column: 12983_2017_225_MOESM1_ESM.xls-Polar_bear-name

Paper: PMC5540548
